Paper: PMC9761093
Source: Rummagene, which extracts columns of genes from supplementary tables. Genes are given as human symbols even where the study used another organism, and not in the table's order.

Column: CAM4-11-5079-s001.xlsx-Table_S1-Table_S1_Summary_of_necroptosis-related_genes
Caption: were extracted from previous reviews and MSigDB (http://www.broadinstitute.org/gsea/msigdb/, M24779), which are presented in Table **S1**  Table S1  Click here for additional data file
Genes (25): TNFSF10, TRADD, EIF2AK2, CYLD, TNF, IPPK, TLR3, ZBP1, RIPK3, IFNG, FASLG, NFKB1, DIABLO, PGAM5, ITPK1, RIPK1, FAS, MLKL, TRAF2, PELI1, IPMK, IFNB1, FADD, IFNA1, TYRO3

Column: CAM4-11-5079-s011.xlsx-Sheet1-Table_S5_The_univariate_Cox_results_of_DEGs_with_statistical_significance
Caption: 376 DEGs related to overall survival in the TCGA‐LIHC cohort (p < 0.01; Table **S6**)  Table S6  Click here for additional data file
Genes (376): SLC7A1, FHL3, NCAPG2, TROAP, C4BPA, DSG2, ITGA5, BUB1, ITPR3, PLOD2, CYP27A1, PKMYT1, SMC4, CORO1C, NEK2, CKAP4, MCM7, MMP7, SCRN1, SFN, SLC25A24, NCAPH, EZH2, KIF3C, PLK1, RAP1GAP, MCM2, RAD54L, DNMT1, TACC3, S100A11, POLD1, FUBP1, PON1, CDC6, GIT1, ACTL6A, GTSE1, PLAUR, GNAZ, SLC2A2, CYP26B1, RECQL4, YWHAZ, PRKDC, CDKN3, ANXA5, IER3, SPP1, TCF3, ZNF239, POGK, TTK, MSH2, LAMB1, KNTC1, CYP4A11, MYBL2, ANXA10, SLC2A1, UCHL1, SEC14L2, TYRO3, RDH16, NDRG3, LCAT, TOPBP1, UGT2B15, B4GALT5, WDR62, NUP205, EXO1, HAO1, OGDHL, IGF2BP3, RBM12, SLC1A5, CDCA3, NCAPD2, MMP10, ESPL1, WASF1, C6, CHEK1, CAPG, SLC38A4, CFHR5, CDO1, MEP1A, MELK, KCTD17, RAP2A, MFAP2, AGR2, CYP7A1, EIF5A2, RNF24, PROZ, SEMA6A, FZD1, CKS2, YEATS2, SULT2A1, CCNB2, MCM3, MYRIP, INCENP, MARCKS, CDCA4, ETV4, VNN2, G6PD, PTPN12, CEP55, TM6SF2, ADH1A, FBXO5, MKI67, SERPINE1, ADAM9, DCK, PSRC1, GNMT, EPS8L3, ATP13A2, C8A, MTMR2, KIF11, AKR1D1, CFHR4, PAFAH1B3, UAP1L1, CENPE, CNOT6, LOX, PFKP, GPD1L, MMP12, MCM4, GPLD1, AQP9, BAIAP2L2, PON3, BDH1, BAK1, CYP3A4, CASP2, NCAPG, BAAT, GYS2, CYP2C9, PTK7, PRR11, NDRG1, IMPDH1, KIF18A, CPN2, HK2, BHMT, LMNB2, MCM5, TFDP1, TYMS, AR, CDK4, ALDH8A1, CYP4F2, LGALS3, B3GALNT1, EGLN3, PLXNA1, AURKB, CTSC, SLC22A1, CPB2, FTCD, ATP1B3, ECT2, CPS1, PTGES, PBK, MMD, NR1I2, MSC, CA9, DTL, CHST1, HRG, KIF14, HPR, SPP2, PTTG1, CDT1, SLC27A5, ADH1B, KIF2C, ATP1A1, HELLS, GCNT3, LHFPL2, ITGAV, CREB3L1, ABCA6, E2F8, ADH6, PHLDA2, F12, GPD2, TFF2, BTBD3, SERPINC1, GLS, UPB1, CNTNAP1, IGSF3, RACGAP1, RUSC1, STIL, TREM2, SRD5A2, AGXT, TMSB10, CBX1, LIMK1, CENPO, CLCF1, CLIC1, TMEM165, NT5DC2, RAD51, AACS, WDR76, TPX2, POF1B, OIP5, GINS1, BUB1B, ASRGL1, MPZL1, ANXA2, CCNA2, CSF1, CFHR2, SMARCD1, TOP2A, RGN, GLYAT, HGFAC, PAQR4, SLC38A1, NUP210, STMN1, KIF4A, PHF21A, MARCKSL1, CXCL5, CDC20, STK39, LAPTM4B, EHHADH, PNMA1, CKAP2, SPATS2, NUP62, HOMER3, MMP14, SLC10A1, NCDN, CENPM, PFKFB3, ASNS, USP1, HMGA1, SLC22A7, KIFC1, MAD2L1, HPX, CDC25B, ZNF532, S100A9, KIF20A, HAAO, FMO3, MID1IP1, PRKCD, E2F1, OLFML2B, CA5A, PLXNA3, CSNK1E, RAB3IL1, GPT, G6PC1, LMNB1, SHCBP1, BCORL1, CDCA8, CDC7, DAO, YWHAQ, ST6GALNAC4, PCK1, RIT1, BCOR, PRC1, FOXM1, ABAT, LECT2, MCM6, RGS2, PIPOX, AFM, ASF1B, DYRK2, FANCE, HSD17B6, TRIP13, MASP2, SLC9D1, ENO2, STX6, CPSF6, DNM1, AKR7A3, FZD7, KIF23, KNG1, CENPF, RRM2, STX3, HMMR, CHML, CENPA, ITIH1, ZWINT, FLNC, GADD45G, WDHD1, GTPBP2, ABCC1, ID1, CCNB1, TAT, ALDOA, HMGB2, POLA1, MCM10, SMARCC1, PPT1, ARHGEF2, FABP4, RFC4, NAP1L1, CDC25A, BIRC5, MMP1, PFN2, F13B, ASPM, RAD51AP1, FEN1, RASA3, C8B, CHAF1B, CCNF, ARHGAP11A, NPAS2, SMOX, CTH, RIBC2, PLP2, BAMBI, UBAP2L, MAPRE1, CALU, DDX11

Column: CAM4-11-5079-s007.xlsx-Table_S3-Table_S3_Necroptosis-related_genes_with_prognostic_values
Caption: these subtypes were also validated by PCA (Figure 2A; Figure S2A–I; Table S2; Table **S3**)  Table S3  Click here for additional data file
Genes (12): TYRO3, TRAF2, DIABLO, NFKB1, FADD, PELI1, PGAM5, IPMK, EIF2AK2, IFNB1, MLKL, IPPK

Column: CAM4-11-5079.pdf-5-Unnamed_14
Genes (78): CA9, S100A11, LECT2, RDH16, OTC, PCK1, BHMT, HSD17B6, GAL3ST1, PEG10, COL3A1, HP, S100P, DUSP9, F12, FOXM1, DKK1, CYP3A4, SULT2A1, SFRP5, GSTA1, ITPR3, DSG2, FETUB, MMP7, SLC10A1, SDS, SLC27A5, C6, CYP4A11, GYS2, ALDOB, ETV4, TMEM51, SOX9, HAO1, NR1I3, GLYAT, TYRO3, MMP11, CCL16, MYBL2, CYP2C9, CTNND2, HPD, BICC1, IGF2BP2, VIL1, TTR, SPP2, DCXR, CDO1, TESC, NRSN2, TAT, KRT19, CPS1, DBN1, CDC20, HSD11B1, CXCL1, ADH1B, COL1A2, TOP2A, SUSD4, COL1A1, HRG, MOGAT2, SOX4, CCL20, MASP2, CFHR4, F9, FBLN1, CYP4F2, DPYS, AZGP1, PYCR1

Column: CAM4-11-5079.pdf-8-Unnamed_0
Genes (10): S100A9, MMP1, SLC2A1, SPP1, CDCA8, G6PD, ANXA10, PLOD2, MTMR2, SLC1A5

Column: CAM4-11-5079-s005.xlsx-Sheet_1-Table_S3_DEGs_between_two_necroptosis-related_clusters
Caption: necroptosis‐related genes than those of Cluster 2 patients (Figure 2B,C). As presented in Table **S4**  Table S4  Click here for additional data file
Genes (984): FKBP10, SPHK1, C8A, GCNT3, DVL2, RFC4, TSPAN3, SMC3, CYP17A1, TFF1, LAMC2, STMN3, SERPIND1, BCL9, SCMH1, WDHD1, CLGN, FGG, G6PC1, NT5DC2, VIL1, MMP9, BCORL1, ITPR3, LBH, UGT2A3, TFF2, ITGA5, CBFA2T2, TGFA, QPCT, PLP2, AZGP1, ITGA3, IGSF1, SYT13, IER3, HEG1, TMSB10, TNFAIP2, NXPH4, CREB3L1, GPR35, HAO1, ZNF292, PFKFB1, ABCA6, ARMCX1, IGF2BP3, CFHR5, AURKB, PLEKHB1, CYP2D6, ACSL4, F2RL1, OGDHL, LBR, LTBP1, ALDH3B1, RIT1, S100A4, MARCKSL1, SCAMP5, CCL16, FGD6, MAPRE1, ITGAV, WWTR1, YWHAZ, SHCBP1, OSBP2, LAMA5, AQP9, BAK1, IFNGR2, SERPINH1, DCXR, SPARC, FMOD, IGFBP5, TRIP13, ETV4, LMNB1, OTC, CHD3, HSD11B1, ANGPTL3, LIG1, EPHB6, CCL20, CYP2J2, TFF3, SLC2A2, UCHL1, APOA1, STMN1, CARD10, MCM4, CSPP1, CDH6, HSD17B6, EHBP1L1, UPB1, SEMA6A, TNFRSF21, DPYS, RBM12, KIF11, MCM10, CSNK2A1, INCENP, PSPH, MFGE8, ZNF331, SLC2A1, FGB, PIPOX, F2, DUOX2, ACP5, SLC25A24, TFRC, MARK2, ARHGEF2, HMGN4, SOD3, EGLN3, PCK2, SLC38A4, FMO1, GTPBP2, ITIH5, MCM3, ACTL6A, ALDOA, SLC10A1, BAAT, ABR, LTBP2, MAGED1, BAIAP2L2, CCNA2, UNC119, PRNP, SNCG, PTHLH, GSTA1, DNMT1, FMNL1, IGFBP3, F9, PEA15, PDE4A, BAMBI, AMIGO2, FGD1, FHL3, PLXND1, ARL2, ADM2, AMBP, GPD1L, ALOX5AP, C9, GPC4, GRB7, GREM2, CBX6, CENPF, S100A11, MGAT4A, PTGES, SLC28A1, FGFR2, PROZ, PDX1, BDH1, IGSF3, BUB1, MAPK13, DNM1, APOF, USH1C, ZNF83, PALM, BGN, FEN1, CBX1, ISYNA1, AHSG, CD248, TFR2, ALDH1L1, ITGB4, KIF3C, PLEKHB2, MMP14, SPAG5, TES, ANXA2, C4BPA, CENPA, DVL3, CYP2C8, COL5A2, STIL, C6, TMEM43, SLC9D1, ANTXR1, CDK4, OIP5, SOAT1, SLC38A1, VCAM1, GPRC5B, PACS1, CLDN4, MSC, CDC6, CYP2B6, JAG1, SCRN1, PCK1, APOA2, SMARCC1, AEBP1, PPP1R9A, CSF1, DNAJC9, HAO2, CES2, TUBB6, ARMCX3, SPINK1, IGFBP1, NAP1L1, LMNB2, COL6A2, PITX1, ANXA4, LRRC1, MARCKS, PKMYT1, OSBPL3, GEM, SFXN3, TYMS, CYP2C9, MICAL1, APCS, CEP55, KIF2C, AURKA, TIMP1, OLFML2B, CXCL1, SLC6A12, E2F3, IFT57, BHMT2, COL1A2, SLC27A2, RGS1, TUFT1, RPL39L, VNN2, F13B, NEO1, MYRIP, ARL4C, CYP2A13, FXYD3, MTTP, GINS1, MGAT5, CDT1, BHMT, F2R, ADD3, KNG1, CYP1A2, SMAD5, COL5A1, SPP2, ASPN, RAD51, YEATS2, BLMH, ENTPD2, RAB11FIP1, RASA3, THBS1, CCNF, CENPM, SRC, STK39, PYCARD, MID1IP1, ENPP2, NOTCH1, OSGIN1, PYGB, FABP4, NBEAL2, RNF44, MTMR2, SYDE1, BICC1, FBP1, PLAUR, POF1B, SOX4, NRSN2, ADH1A, FETUB, GNMT, ABL1, TOR3A, NOTCH3, NTS, DKK1, RAD51AP1, BTBD3, CKAP4, FBXO5, ABHD3, TGFB1, DLG3, RACGAP1, CBX5, AADAC, HELLS, RERE, MEP1A, PON1, HUNK, TGIF2, APOC3, DLG5, CAPG, SOX12, PLG, ORM1, VTCN1, TPR, MRC2, VHL, NID1, IVNS1ABP, RNF24, SH3BP1, FUT4, TACC1, HGD, PYCR1, CDK2AP1, CDC7, PODXL2, LGALS2, SALL2, PLAGL2, KIFC1, COL9A2, WASF1, ITIH1, SPTLC1, ESPL1, TMED3, LOX, HEATR1, RGS10, EPB41L2, TACSTD2, SLC7A1, FNBP4, RBM38, PEG10, TMC5, PLK1, PELI1, FOXM1, ILF3, MASP2, PNMA1, SMC2, TMC6, VCL, CDR2L, GPT, LCAT, DIO1, ABCC10, P2RX4, ADAM17, ATP1B3, FLNA, FXYD2, MAP3K1, PRKDC, IQGAP1, NCAPG2, PIP5K1A, ARID3A, AKR7A3, CYP2E1, ACVR1, TNC, FSCN1, GLYAT, APOH, SOX9, ATP13A2, KCNQ1, LDB1, MFAP2, BCOR, CYP27A1, EXO1, ARHGEF3, LIMA1, MST1R, TSKU, MCM5, G6PD, ZNF710, CPSF6, NCAPD2, NCF2, ST14, PROM1, CDCA4, USP1, MKI67, CTSK, SIPA1L3, ABCC4, HOMER3, CA5A, PFN2, FGFR1, NCDN, HKDC1, THY1, APOC1, EZH2, SLC22A7, PLCB1, PTP4A3, PRSS23, EIF5A2, CHEK1, EMID1, TP53I11, S100P, ARHGAP4, PTK7, LDOC1, PHLDB1, SLC39A6, PFKFB3, NEK2, HP, KIF20A, SLC1A2, GPNMB, LYPD1, MAP4K4, PAQR5, OLFML3, CXCL5, GMNN, SYNGR1, NCOR2, POGK, CHML, CCNB1, ECT2, CALU, CDS1, POLD3, GRAMD1B, APOBEC3C, CYP4F3, C1orf116, GPR137B, FOLR1, HIF1A, CTSC, ADCY6, PPARD, PRC1, BAZ2A, RRM2, PTPN12, LDAF1, OSMR, INTS3, APP, COL3A1, DPYSL3, AR, RGS19, AFM, DTX3, EPB41L1, SULT2A1, SMARCD1, BCAM, KLF5, CKS2, CYP7A1, MCM2, TTLL4, SDC3, AGR2, MPZL1, ADH6, SLC22A1, TMEM51, CKAP2, TPX2, MMP11, RAB25, RAB3D, MUC13, PIAS3, SMC4, FRAS1, BTG2, RAD54L, AFP, POSTN, ABCB4, ARG1, SIRAL2, SLC38A3, EPS8L1, TTR, RAI1, LTB, ASNS, NCAPH, SERPINC1, IFI27, LARP6, CYB561, MMP12, PRAME, BIRC5, VGLL4, EPHX1, MAT1A, LAMC1, CYP4F2, UPK3A, MMP10, VASP, CCNB2, PTGDS, DLK1, MEST, KIF23, GIT1, GBA3, RAP2A, C8B, DHX9, SDS, SBF1, ACLY, NR1I3, BMAL2, F3, SEMA4C, KIF5B, SRD5A2, SFN, CA9, S100A6, RIBC2, MSH2, MCM6, SMARCA4, MCAM, GPD1, TAF6, LRRC8B, PPM1H, LGALS3BP, ITM2C, SCD5, CXCR4, GAL3ST1, VEGFB, ZNF468, SLC12A2, SUSD4, CIB2, TMEM165, ENO2, SEC24C, FNBP1L, CUEDC1, GPLD1, IL2RG, COL1A1, EPS8L3, ST6GALNAC4, NR1I2, ARL14, POLD1, MDK, KRT7, CDC42SE1, NUP205, S100A9, GCGR, F12, NDRG1, GAL3ST4, ACSM1, TAT, LIMK2, CDCA8, STX3, KIF14, ZG16, UTRN, LOXL1, BACE2, CNTNAP1, ITPKA, PRODH2, AACS, TMPRSS3, AGXT, TM4SF1, CDCP1, PMP22, ASPM, HPD, FTCD, ATP1A1, CORO1C, RAC2, MT1X, NDN, KNTC1, ROBO1, SLC12A8, CENPO, DUSP9, ADH1B, PTPRS, TREM2, ACOX2, SNAP25, HRG, CNOT6, BSPRY, ACADL, ATP2B1, BCL7A, SMARCC2, ATAD2, LGALS9, CYP4F11, SLC10A3, CYP1A1, ISLR, CPS1, RECQL4, RDH16, ICAM1, RAB11FIP5, SMARCD3, PDE9A, CHAF1B, COL6A3, DYRK2, GNAZ, WDR62, CENPE, YWHAQ, SEZ6L2, STX6, FUBP1, LHFPL2, TTK, ATP11A, CLCF1, CYBA, HK2, GLS, SLC34A2, ADAM9, CHST1, RAB31, ANXA5, ITIH3, TRIP10, STK17A, SKIL, TOP2A, IFT52, PRKCI, PXDN, RASSF8, LAMB1, DAO, BUB1B, ATN1, E2F1, SYNJ2, ATP9A, PRKX, PAFAH1B3, PRMT2IP, ASF1B, TESC, EHHADH, CASP2, CYP3A4, ASRGL1, PTTG1, HEYL, NFE2L3, SLC9A1, PHLDA2, B4GALT5, PDGFA, GSTP1, RAP1GAP, PHF21A, S100A14, DEFB1, CDC25A, PLXNA1, HAAO, MMD, METTL9, FKBP9, MMP7, SLC7A7, MYBL2, FOXJ1, AKR1B1, CDKN3, HPR, CCNE1, CRMP1, STK24, ITGB1, MNDA, FLNC, LAPTM5, RAB3IL1, ANXA10, COL4A2, ENC1, DDX11, CACNA1H, ANXA13, MCM7, SPP1, CLSTN1, CTBP2, ZMIZ1, GPC3, NUSAP1, RBBP8, MOGAT2, MAP4K3, SLC6A6, ARHGAP11A, FBLN1, RGS2, MST1, SYK, RGN, PAK4, DTL, CXCL6, PHIP, FGFR3, SFRP5, CTNND2, SLC2A6, SMTN, HMGA1, IGF2BP2, ALDOB, APOM, SPINT2, NAT2, KRT23, ATP8B2, PRKCD, CYP2A6, GPD2, COL16A1, EHF, SGCE, TSPAN15, LIMK1, VEZT, INSIG1, CD2AP, CYBB, EVC, CFHR2, PLEKHA2, KIF4A, SLC6A8, CDC20, HSPB8, SULF1, GYS2, SLC27A5, CAPN6, MUC1, PON3, POLA1, GADD45G, CSNK1E, NRP1, PRR11, UGT2B15, ARNT2, PSRC1, EMILIN1, TBC1D22B, TRPV4, TACC3, PAGE4, ZBED4, RAD21, ELF3, TNFAIP3, RENBP, VEZF1, TNIK, ABCC1, PLAU, MELK, SERPINA4, HSPG2, ARMCX6, CPB2, KDELR3, CFHR4, CYP26B1, TROAP, TGFB3, DBN1, PBK, ABCB11, AKR1D1, CHST11, RAVER2, DCK, ITGA2, TFDP1, DNMT3A, EMP3, MGP, SLC1A5, DUSP4, IMPDH1, MMP2, SPINT1, TGFB2, CYP4A11, EPHB3, E2F8, HLA-DQB2, MYLIP, CLIC1, UAP1L1, CDC25B, APLP1, KRT19, NFYA, ELF4, FANCE, CPD, CDCA3, IGFBP2, CPN2, KCTD17, LIMD2, FZD7, PAQR4, DSG2, FANCG, ALOX5, TOPBP1, MDFI, CA12, COL4A1, ZWINT, CDO1, BIRC3, TM6SF2, NDRG3, SCTR, FZD1, PFKP, WDR76, GTSE1, NPTX2, RUSC1, B3GNT3, LECT2, LGALS3, PDLIM7, CTH, SEC14L2, AP1G2, NUP62, SERPINE1, NPAS2, HGFAC, TMEM132A, SMOX, TCF3, FSTL3, LOXL2, ZNF532, NUP210, FMO3, HPX, TMEM156, TPM4, CDKN1C, ZNF239, IL27RA, NCAPG, SPATS2, ARHGEF17, FGA, PLXNA3, HMGB2, PPT1, UBAP2L, PCSK1N, ABAT, ETNK2, SERPINE2, TULP3, IKBKE, THBS2, MMP1, FABP1, GPX7, TYRO3, LAPTM4B, WSB1, LUM, CDC42EP1, CHST10, PLOD2, ZDHHC13, KIF18A, LAD1, LIF, GMIP, PDGFRB, MAD2L1, B3GALNT1, PI3, HMMR, AKR1C4, TEAD4, ENAH, MSI1, BLVRA, ALDH8A1, TIMP2, TUG1, ADNP, NES, RBP4
